Paper: PMC5340525 (part 1 of 2)
Source: Rummagene, which extracts columns of genes from supplementary tables. Genes are given as human symbols even where the study used another organism, and not in the table's order.

Column: elife-23670-fig3-data2.xlsx-328_DEG_exclusive_In_vivo-Probe
Caption: 1. *, #, § denotes DEGs exclusive for C-IVF, Natur-IVF and In vivo, respectively (**Figure 3—source data 2**)  DEGs exclusives for each group: 328 DEG exclusive In vivo, 7 DEGs exclusive Natur-IVF and 13 DEGs exclusive C-IVF.This data relates to Figure 3C.DOI: http://dx.doi.org/10.7554/eLife.23670.009
Genes (184): PSAP, PIK3CB, PSAT1, NUCLEOLIN, FLOT2, RFX7, AP4B1, GIPC2, FXYD4, PPP1R3C, PHKA1, PHYKPL, HCCS, MORN2, TBC1D8, ASF1A, ATP13A3, PARD6G, PTPN13, ZSWIM8, GGA2, PLS1, MARCKS, SH3RF2, HEBP2, GAR1, RSRC2, TMEM70, FLNB, AKAP12, WDR72, DPCD, ANXA5, TMEM63B, CDKN1A, MIEN1, DSG3, SLC5A7, CD63, HIBADH, SERBP1, PACSIN2, COPG2, NEO1, NEK1, LAMC1, FADS1, SLC49A3, FOXRED2, PKM, NDUFS2, NANP, LAMB1, GNL3, GRM8, SLC2A3, POLR2K, LUC7L3, KBTBD3, DNAJC21, LRRC8B, LMNB1, USP9Y, DOCK9, PTK2B, TJP3, SLC25A4, APEX2, BCAN, HNRNPA2B1, PLBD2, USP48, CALCOCO2, ANO5, SUSD4, SNAP91, RBM10, ZIC3, BAD, AHNAK, COMMD4, ABHD4, PLEKHM1, MYCBP, FAN1, ECE1, RBM17, RCC1, LPCAT3, NBEAL1, STK10, SYNE2, LIMK2, CCDC191, ZNF207, MELK, HMGCS1, CTIF, IQGAP1, BLTP1, RPL22L1, RCBTB1, ABCC2, ADGRG2, ANKRD22, TYSND1, PRPF38B, MARCHF8, CAST, TP53INP1, APAF1, ASAH1, NOP58, ARHGAP32, ADAM19, MGMT, MYOF, TBC1D1, SPAG1, NAAA, ADGRL2, SNX9, SGPL1, ZFAND2A, PRAP1, UBL4A, CTPS1, SMARCA1, RNF103, GM2A, BNC2, FOXN2, TUBA3C, PAGE4, RFFL, BTBD2, GORASP1, GCNT1, XRCC2, KLHL5, EPB41L4A, TACSTD2, TPP1, HNRNPU, PSRC1, VAT1, MAP4K4, GCNT3, RSL24D1, DDX3X, FAM13B, ZMAT3, NOLC1, BAK1, TBC1D20, NPM1, CIB2, ZFYVE26, WARS1, UTRN, HTATIP2, KIF21A, EBF3, GDPD2, CATSPERG, LDLRAP1, GLO1, BMPR1B, SF3A3, DDB1, SAMD4A, TNFSF9, MECP2, ZBTB44, CRIPTO, MST1R, F2RL1, ACAT2, LYAR, ZBED6, CTSL, TFAP2A, GLDC, CTNNAL1

Column: elife-23670-fig3-data2.xlsx-328_DEG_exclusive_In_vivo-Feature
Genes (293): PNN, FAT1, RCC1, CTSB, RFX7, NANP, HMGCR, SH3RF2, FOXN2, HEXB, AQP9, TNNC1, PPP1R3C, NEO1, MAP4K4, PC, USP9Y, RSRC2, GNL3, PIK3CB, UTRN, MIEN1, CD63, PRPF38B, XRCC2, ANKRD22, CXCL16, CRYZ, ANO5, CCDC191, SAMD4A, GM2A, COPG2, LYAR, ABCG2, ZIC3, TRIB3, PLS1, DNAJB1, RBMX, RSL24D1, DNAJA1, BLM, GCNT3, SQLE, CPE, HIBADH, LIMK2, NEURL2, TACSTD2, FASN, SMARCA1, ZFYVE26, PTK2B, SUSD4, RNF103, ECE1, SERBP1, RPL31, NDUFS2, NPC2, FOXRED2, CYP51A1, DHCR24, RCBTB1, SLC31A2, GLDC, TFAP2A, DOCK9, ABCC2, SYNE2, EZH2, FDPS, DDB1, ZNF207, FXYD4, APAF1, PACSIN2, GABARAPL1, TNFSF9, MDM2, TNFRSF1A, DNAJA4, BCAN, VAT1, MGMT, CATSPERG, ARG1, B9D2, USP48, PLEKHM1, TPM1, SCARB2, GGA2, PRAP1, MSN, FAM13B, MOSPD1, NBEAL1, ZC3HAV1, ANXA2, LGALS2, SPAG1, LAMB1, TUBA1A, SLC5A7, ZMAT3, SCNN1A, ABHD6, GLO1, DPP4, ZFAND2A, TMEM63B, AKAP12, SNX9, SNAP91, ATP6V1G1, TSPAN1, LPCAT3, HAVCR1, POLR2K, HEBP2, MARCKS, TMEM70, SLC25A4, RIT1, NEK1, PCK2, LAMC1, TUBA3C, MELK, GSTP1, TXNIP, VGLL3, PSAT1, AIF1, MYOF, CCNG1, EPOR, MYL5, S100A11, PLBD1, ZBED6, CDKN1A, EIF1AY, SLC25A6, FADS1, COMMD4, PKM, FAN1, GIPC2, TJP3, DPCD, DSG3, SCD, HTATIP2, MT3, SLC2A3, GCNT1, RPL22L1, BAD, CAST, MYCBP, ACSS2, EPB41L4A, GRM8, BAK1, TMEM43, DAPK1, NPM1, BTK, TYSND1, PSAP, DNAJC21, LMNB1, WDR72, CALCOCO2, AP4B1, RBM25, PHYKPL, CIB2, STC2, KLF7, IQGAP1, CTPS1, COASY, FOS, CAPN1, NAXE, LGALS3, CTNNAL1, STK10, HMGB2, SLC2A2, HMGN3, PTPN13, MCM9, SNRPD3, ZBTB44, HCCS, SLC15A1, EBF3, SLC46A3, MST1R, HSPH1, PSRC1, MECP2, NOP58, CASQ2, ICAM1, ASAH1, FAM234B, TCP1, ADGRL2, AHNAK, LUC7L3, SGPL1, KLHL5, NELFCD, FAS, DGKA, SERPINB6, GDPD2, LDLRAP1, RFFL, PCDH11X, F2RL1, NOLC1, NAAA, HNRNPA2B1, KIF21A, ADAM19, ANXA5, SNRPF, MARCHF8, TPP1, CTIF, PLIN2, UBL4A, HEXA, APEX2, TBC1D1, BTBD2, RENBP, RBM10, PHKA1, WARS1, HNRNPU, KBTBD3, CYB5R3, LRRC8B, BMPR1B, BLTP1, MORN2, GAR1, FLOT2, SF3A3, PAGE4, NRAS, NUCLEOLIN, ATP13A3, WDR48, ZSWIM8, OPTN, ZFX, RBM17, TES, PIAS1, CDS1, UTY, SLC33A1, PHGDH, EBP, FGFR2, CNN2, HMGCS1, MUC20, PARD6G, ABHD4, SELENOS, GRB10, ADGRG2, TP53INP1, CRIPTO, CBX8, NEFL, PSPH, PLBD2, GK, BNC2, DDT, ARHGAP32, IGF2R

Column: elife-23670-fig3-data2.xlsx-7_DEGs_exclusive_NaturIVF-Probe
Genes (5): AK3, UGCG, FEM1C, DHX40, HSPA12A

Column: elife-23670-fig3-data2.xlsx-7_DEGs_exclusive_NaturIVF-Feature
Genes (7): POLR2B, HSPA12A, PAQR8, UGCG, DHX40, AK3, FEM1C

Column: elife-23670-fig3-data2.xlsx-13_DEGs_exclusive_C-IVF-Probe
Genes (7): PTPN14, BLTP3A, MTA3, KIF4A, ISOC1, UBR2, ACAT1

Column: elife-23670-fig3-data2.xlsx-13_DEGs_exclusive_C-IVF-Feature
Genes (9): ISOC1, ACAT1, PTPN14, NTRK3, MYL9, UBR2, MTA3, BLTP3A, KIT

Column: elife-23670-fig5-data2.xlsx-DMRs_exclusive_C-IVF-Feature
Caption: group and the other two groups (Natur-IVF and C-IVF). For C, D and E (**Figure 5—source data 2**)  Differentially methylated regions (DMRs) exclusive for each group (C-IVF, Natur-IVF, In vivo). This data related to Figure 5B,C,D and E.DOI: http://dx.doi.org/10.7554/eLife.23670.014
Genes (169): EBF3, GTF2IRD1, VAT1L, DIP2B, ONECUT3, ADARB1, CCZ1B, NLRP4, CDC42BPB, CDH6, VAV2, MYO5A, DSCAM, NOL4, RALGAPA1, AXIN1, ADAMTS16, AMOTL1, IL17A, JAZF1, MED27, NUGGC, MAD1L1, IGFBP7, CHST11, FNIP1, XKR9, NHS, CPD, SSPN, TMEM185A, RIC3, KIF5B, ABCC9, SLC45A4, HTR4, DENND3, DPYS, JAML, LTA, EVPL, TFDP1, LAMB1, COL4A4, FNDC3A, PPP2R5D, NT5DC3, CREB1, ANOS1, ZNF235, RTN3, ZNF707, RNF32, DST, SCN4A, ZNF8, NXN, EPS15L1, CPSF7, GMDS, RSPH10B, TNFRSF19, RNF213, RPTOR, VEGFD, ACAN, FBXO33, ARFGAP3, MMEL1, E2F8, CTDP1, JAKMIP3, SYT14, TTLL1, ENOX1, ARMC2, NR5A2, HTT, FAM184B, TMPRSS9, DTNBP1, PTCH1, RADIL, EMC1, NPRL3, COL27A1, EFEMP1, LRRC8A, CFAP57, EEF1D, MYO18A, ARAP1, RREB1, NARF, SETX, PDCD6IP, DTD1, GUCY2C, TBC1D16, SZT2, RBBP7, ADAMTS14, PSMC3, CDK7, GRIA4, ELOVL2, TENM2, KIF24, CNTFR, ITGBL1, RALYL, TGFBR3, JAK1, RAB19, CES1, BNC2, CD8B, MICOS10, PHKA2, NAGA, PPP1R14D, ICE1, EIPR1, TXNDC11, FBXO38, F10, AFF2, THRB, NLRP8, MAP3K1, KIF22, RASEF, PTPN9, ATP8A1, NLRX1, SMYD3, CMTM6, NPLOC4, TCOF1, EXOC2, CACNA1E, POLR3H, IFT54, TMEM260, WDR4, SYNGAP1, FHIP1A, GLP2R, CPXM2, SPOCK3, MOV10L1, FLT1, EYA2, TMEM53, ARMC9, HCFC1, CLCN4, KIF13B, CCDC150, SIPA1L3, NMT2, INPP5D, GRIA2, LRP8, IGF2R, MTHFSD, MCM4, TENM4, SBSPON

Column: elife-23670-fig5-data2.xlsx-DMRs_exclusive_Natur-IVF-Feature
Genes (143): CHCHD3, BTNL9, ACTL6B, LAMA3, CEMIP, GLCE, DHX8, ENOX1, ATG3, TAOK3, NDUFS4, GFRAL, TBC1D22A, TTC7B, EIPR1, NUP205, MAGI3, PHF20L1, CSNK1A1, DUSP14, ATF6, ARHGEF7, ANK3, GRK4, MAD1L1, TTC27, RPL13A, ACTR5, SHROOM3, ADGRE1, IFT140, CENPF, NOTCH4, TTC38, NUAK2, PPP2R2B, HOGA1, TCOF1, ADARB2, UVRAG, RALGAPA2, VPS28, ADORA1, PDGFRB, TCF3, JAKMIP3, TBCD, TRUB2, ARHGEF11, PTGES, FARP1, MED13, UROC1, BAIAP2, URGCP, ASTN1, ASH1L, MACROD1, HHAT, CARM1, MEF2D, ABI3, IFT88, PIP4K2A, PHACTR1, RCOR1, MAGT1, XRRA1, ABR, PTPN13, TAF4, LUC7L, POFUT2, CTNNA2, FAM53B, SPATC1L, PTPRM, EXOC2, ZCCHC14, NR2C2, CCDC85A, FAM193A, SHOX, PARD6G, CIAO3, AFAP1L1, NINL, DKC1, NPAS1, TMED8, EPB41L2, TPCN2, WWC3, KIZ, DRC3, MRRF, SORL1, OLFM1, MTAP, TSPOAP1, PRKG2, TLE1, TTLL12, ABTB2, NSMAF, POU2F3, CCNF, PPP1R12B, ARMCX6, SUFU, PRKCA, POGZ, SUMO2, VPS13C, GSK3B, BLTP3B, STARD8, SLC13A5, CDH22, ZSCAN4, RPSA, CEP290, ZNHIT6, BTBD9, FANK1, NEK6, DBNDD1, AGAP3, IDE, ENPEP, RUNX1, USP4, GPR137B, RAD54B, ARMC9, KNDC1, RNF32, TECPR2, SORCS2, TNS1, AARS2, TOX3, CRISPLD2

Column: elife-23670-fig5-data2.xlsx-DMRs_exclusive_In_vivo-Feature
Genes (164): DIAPH1, DOK7, PRKG2, PRSS35, VAV2, PDGFA, NF1, CCNK, BDNF, CAPRIN1, DSCAML1, PYGO1, PACSIN2, BMPR2, AP2A2, SUN1, PCLO, RAB9A, NPRL3, LARP4B, C1orf21, MID1, NR2F6, UVRAG, HMCN2, INPP4A, KHDRBS3, FBXO5, EPS8L3, ZMYND8, ITGAV, FNDC1, NUP214, MRTFA, RALGPS2, ANKS1B, CEPT1, FRMD4A, EXT1, TAGAP, PDIK1L, SLC17A5, IRS1, TCERG1, NFATC2, ZNF200, SCN8A, CPE, RAB3GAP1, CHMP1A, ZNF250, MRPL22, BOD1L1, SALL4, HS3ST2, GALNTL5, PLXNC1, FGGY, SULF2, MUSK, MPP1, TUBGCP6, SYT1, LIG4, TENM4, PAIP1, CEP170B, CCDC169-SOHLH2, RADIL, ARFGAP3, GOLGB1, NPSR1, C11orf58, TNS4, AMMECR1, ANK3, ANTXR2, MACF1, ATP6V0A4, WIPI2, CREBBP, CRPPA, LIPC, PPAT, NARS2, PPP1R7, PDLIM5, PAPOLA, RNF213, REV3L, CARMIL1, SRPX2, ZFP3, ERI3, SHROOM2, ZNF608, SCUBE1, SRPK3, TMEM125, NUDT2, STS, COPS9, USP6NL, CSMD2, CLPB, RDX, LIMCH1, NHSL1, DCX, HCFC1, CNGB1, DAPP1, EIF4E, RABL6, RRP15, ASXL1, COL6A5, PTPRB, SLC22A8, CDC73, GATA3, SLC44A3, TRPC5, HHAT, DYNC2H1, CHRNA10, MAP3K1, RHBDL2, TMTC2, SALL1, SPOCK1, CD28, AFF2, GRID1, MTM1, JAG1, GMDS, ZNF609, ZDHHC20, PRPF31, MLH1, PTPN21, STIM1, COG3, DDX46, EPB41L2, ARAP1, COA8, MYPN, NOS1, RBPMS, LARP7, MACROH2A1, RNF32, ACTN4, AKAP14, FBLN5, MAD1L1, IMPG1, PDGFD, CADPS2, SLC4A2, KCTD5, MYO18B

Column: elife-23670-fig3-data1.xlsx-29_DEGs_C-IVF_vs_Natur-IVF-Probe
Caption: (DEG) between the C-IVF and In-vivo, and 621 DEGs between Natur-IVF and In vivo (**Figure 3—source data 1**)  Differentially expressed genes (DEGs) for pair-wise comparisons (C-IVF vs Natur-IVF, In vivovs Natur-IVF, C-IVF vs In vivo) and list of all gene expression values.This data relates to Figure 3C.DOI: http://dx.doi.org/10.7554/eLife.23670.008
Genes (18): HSPA12A, MORF4L2, UBR2, CCNK, REEP1, MPZL3, ISOC1, HERC5, ACAT1, AK3, PTPN14, KIF4A, BLTP3A, UGCG, MTA3, GPRC5B, FEM1C, DHX40

Column: elife-23670-fig3-data1.xlsx-29_DEGs_C-IVF_vs_Natur-IVF-Feature
Genes (23): UGCG, FEM1C, MYL9, REEP1, DHX40, MPZL3, SETD3, DRAM1, ACAT1, ISOC1, PTPN14, NTRK3, KIT, MTARC1, BLTP3A, UBR2, POLR2B, MTA3, PAQR8, MORF4L2, GPRC5B, HSPA12A, AK3

Column: elife-23670-fig3-data1.xlsx-621_DEGs_In_vivo_vs_Natur-IVF-Probe
Genes (360): PAM, PRAP1, PRUNE2, CAST, KL, HSD17B14, MGMT, GRB10, COPG2, UTRN, TGM2, USP9Y, EXOSC5, AEN, RASA2, FAM169A, TMED4, MRPS16, CTPS1, FAR1, PTK2B, USP48, LDHB, TMEM70, XRCC2, MARCHF5, DDB1, B4GALT5, ABHD4, ISLR, RBM17, RSRC2, APAF1, GRM8, ANO5, ATP13A3, PSMD13, NEO1, LAMC1, PLEKHM1, LRRC8B, LCOR, ESF1, HMGCS1, RMND1, SUN2, ZIC3, BLTP1, WARS1, CIB2, EIF2S3, POLK, GALNT11, TIMCC, NDUFB3, PKM, PLS1, CHPT1, ITPKB, FCHSD2, ZNF207, RPS27L, DSG3, NOC3L, HNRNPA2B1, KIAA1217, AP4B1, COX8C, LITAF, CIAPIN1, FEM1C, FRMD6, MARCKS, DLG1, TAF15, RPL22L1, COPS8, POP5, TAF7L, ALG14, CPXM2, HCCS, ME2, FBL, CRIPTO, FLOT2, MPHOSPH8, RSL24D1, FNIP1, TRAK1, CERT1, EIF5B, DDX3X, RELL1, RNF103, SLC66A3, CALCOCO2, KIF21A, AHNAK, NAA10, MRFAP1, ZSWIM8, CATSPERG, CHAF1A, GINS4, AMFR, TMEM63B, PCM1, BTBD2, CHD1L, ECE1, GDPD2, CDKN1A, SF3A3, SEMA3F, NUCLEOLIN, TIMM8A, GPD1L, GLDC, TFAP2A, CARF, MECP2, NDST2, HSPB3, GGA2, PPM1M, DOCK9, RIMS2, SLC2A3, EPB41L4A, SLC25A4, F2RL1, GLRX5, KATNB1, CTIF, ZBED6, TP53INP1, RCC1, RHOT1, CD109, SNX13, GORASP1, VPS8, TBC1D8, RCBTB1, FXYD4, CCDC191, MYCBP, ANKRD44, ATP6V0D1, SH3RF2, APEX2, NANP, HSPA12A, MST1R, COMMD4, RFX7, PLBD2, NOP58, SGPL1, EIF2B1, GNL3, NWD2, SIAE, GIPC2, BAK1, HEBP2, MPHOSPH10, RBM10, CD44, JAK3, SCPEP1, ZNF146, HIBADH, MRPS6, GOPC, PAGE4, TJP3, ZNF180, PARD6G, ITPKC, CNGB1, DNAJC13, KLHL5, MPDZ, ANXA5, SNAP91, BMPR1B, PSAP, FAM13B, CTNNAL1, PRR14L, CPAP, ZFP28, ENPP5, SIRT1, MRAP2, ARFGAP3, ADAM19, SNX9, PRPF38B, PTPN13, NEDD1, TACSTD2, ASIC3, DBR1, TPM3, PHKA1, EVI2B, PDPN, LMNB1, STK10, PARP1, RARRES1, PBX4, HNRNPM, PHAX, OCIAD2, RUFY3, AK3, ZFAND2A, MYOF, GFPT1, HTATIP2, LAMB1, GM2A, BNC2, LYAR, SUSD4, FOXN2, STRADA, SLC33A2, NPM1, CD63, PLEKHA6, SEC14L1, CTSL, FERMT1, VAT1, SUZ12, GCNT1, LDLRAP1, GCNT3, KHDC4, BCAN, PIK3IP1, LUC7L3, UBA6, SYNE2, FADS1, NBEAL1, MORN2, FOXRED2, POF1B, POLR2K, ALDH4A1, NAAA, FAM174A, MELK, ZMAT3, TNFSF9, MIEN1, ANKRD22, GALNT7, YAP1, ZNRF2, TBC1D1, MARCHF8, PHYKPL, ZFYVE26, PSRC1, ARAP2, PDHX, CTDSPL, GAR1, SNTB1, UBL4A, HNRNPU, MAN2C1, FLNB, ADH5, ABCC2, MIS18BP1, PSD3, TYSND1, CLK4, PSAT1, POGZ, FZD6, HSD17B12, LYST, ACAT2, DNAJC21, ZC3H13, PPP1R3C, WSB1, ZBTB44, LIMK2, SLC6A8, WDR72, PIK3CB, NEK1, BAD, SERBP1, CCDC150, ZNF7, ZFYVE9, KBTBD3, RFFL, NBN, SLCO4C1, PDZD4, FAN1, ABCA1, LPCAT3, PODN, TPP1, EIF2S2, SPAG1, NDUFS2, IQGAP1, PACSIN2, ZSCAN16, AKAP12, TBC1D20, DHX40, UGCG, DSG2, ZFP2, PRDX4, ABHD2, GLO1, ASAH1, SLC5A7, DPCD, INPP1, TRPC4AP, ADGRL2, ARSJ, ATP8A1, OXSM, SMARCA1, TUBA3C, SLC49A3, INPP5A, ASF1A, MYL5, ARHGAP32, KDSR, SAMD4A, ZFP42, ADGRG2, EBF3, MAP4K4, NEDD4, PHLDA3, VEGFA, RNF6, CREBRF, NOLC1

Column: elife-23670-fig3-data1.xlsx-621_DEGs_In_vivo_vs_Natur-IVF-Feature
Genes (359): FLNB, TUBA3C, ASIC3, RSRC2, MPHOSPH10, ARFGAP3, NAAA, SF3A3, POLR2K, PRDX4, WDR72, PRR14L, SMARCA1, MYOF, GPD1L, DNAJC13, MRAP2, ZNF207, CAST, EIF2S2, ABCA1, LITAF, STK10, PSD3, PDHX, ZSCAN16, POF1B, PRUNE2, MRPS6, PRAP1, ADGRL2, INPP1, POGZ, SCPEP1, NOP58, CTIF, PHLDA3, UBA6, BAD, CPXM2, AHNAK, PSRC1, TBC1D1, FOXN2, POLK, ZFP2, RBM17, PPP1R3C, ATP13A3, PIK3IP1, GAR1, NPM1, SEMA3F, LDLRAP1, FAR1, PDZD4, ZNF7, PRPF38B, BLTP1, TAF7L, CD63, INPP5A, LYAR, FAM169A, PBX4, NOC3L, FRMD6, HNRNPM, GGA2, AEN, UTRN, HSD17B14, GLDC, EIF5B, SLC33A2, FEM1C, NEDD1, RBM10, TGM2, TBC1D20, MIEN1, PSAT1, DPCD, EVI2B, MPHOSPH8, HSPA12A, LYST, NDUFS2, FAN1, RARRES1, CERT1, ACAT2, AMFR, RASA2, DSG2, DDX3X, NBEAL1, PTK2B, PAGE4, LAMC1, DDB1, MECP2, RFX7, RELL1, CLK4, CIAPIN1, TRAK1, RNF6, MAP4K4, ZNF180, PAM, GCNT1, NDUFB3, ZIC3, ZFAND2A, COPG2, HEBP2, ADH5, PLEKHM1, ANKRD44, ANO5, GM2A, GIPC2, PPM1M, SUZ12, PHYKPL, ANKRD22, CRIPTO, YAP1, MPDZ, MYL5, SNX13, RCBTB1, ITPKC, FZD6, HNRNPU, ZNF146, PSMD13, OXSM, CATSPERG, GALNT7, CCDC150, OCIAD2, EPB41L4A, GCNT3, NEDD4, KL, MARCKS, ADGRG2, RCC1, MAN2C1, ZNRF2, LCOR, NANP, POLR2B, TIMM8A, NBN, FADS1, SUSD4, RSL24D1, PARD6G, CREBRF, GORASP1, ESF1, RPS27L, PACSIN2, ZC3H13, CTNNAL1, SEC14L1, BMPR1B, UBL4A, GINS4, NOLC1, SNTB1, CHD1L, MRPS16, TJP3, HTATIP2, NEK1, KHDC4, MRFAP1, CPAP, ABHD2, ZFYVE9, ABHD4, SAMD4A, USP48, BTBD2, LIMK2, SIAE, EBF3, MELK, SLC49A3, AP4B1, TAF15, ZBED6, GRM8, JAK3, FNIP1, B4GALT5, ARSJ, KBTBD3, GLO1, HSPB3, NDST2, HMGCS1, MARCHF5, GALNT11, ZBTB44, PARP1, COMMD4, FERMT1, ME2, TNFSF9, ASAH1, ECE1, SLC66A3, EIF2B1, FOXRED2, FAM174A, KDSR, ZMAT3, FXYD4, DBR1, CARF, VAT1, TACSTD2, PHKA1, SGPL1, CHPT1, SLC25A4, ZFP42, WARS1, COX8C, PSAP, DNAJC21, RNF103, COPS8, FLOT2, DSG3, TFAP2A, ALDH4A1, KIAA1217, RHOT1, LPCAT3, ATP6V0D1, CD44, TRPC4AP, SNAP91, CDKN1A, PCM1, ASF1A, PDPN, NAA10, GFPT1, BAK1, ALG14, IQGAP1, SNX9, EXOSC5, APAF1, CALCOCO2, HSD17B12, PLBD2, MYCBP, ISLR, CTPS1, NEO1, KLHL5, PLEKHA6, MARCHF8, PTPN13, XRCC2, HCCS, BCAN, GDPD2, SLC5A7, APEX2, AK3, GRB10, GNL3, GOPC, RMND1, GLRX5, PHAX, CNGB1, TYSND1, ZFP28, FAM13B, BNC2, POP5, RUFY3, KIF21A, PIK3CB, USP9Y, CTDSPL, SUN2, FBL, ITPKB, NUCLEOLIN, ADAM19, FCHSD2, AKAP12, STRADA, DOCK9, TIMCC, DLG1, SLC6A8, LDHB, MORN2, TBC1D8, CIB2, LUC7L3, RFFL, SYNE2, ABCC2, CCDC191, SH3RF2, NWD2, F2RL1, PKM, VPS8, TPP1, LMNB1, RPL22L1, MGMT, RIMS2, MST1R, SLC2A3, KATNB1, TMED4, ANXA5, ZSWIM8, HIBADH, TP53INP1, SERBP1, SLCO4C1, CTSL, IGF2R, UGCG, LAMB1, ARHGAP32, PODN, WSB1, CD109, HNRNPA2B1, SPAG1, LRRC8B, DHX40, TPM3, ATP8A1, CHAF1A, PLS1, ARAP2, ENPP5, MIS18BP1, TMEM63B, TMEM70, ZFYVE26

Column: elife-23670-fig3-data1.xlsx-787_DEGs_C-IVF_vs_In_Vivo-Probe
Genes (473): HNRNPA2B1, YBX3, CALCOCO2, ARHGAP26, ABCB5, ARHGAP11A, GALNT2, EBF3, WARS1, SNRPD1, ABHD4, BAK1, BLTP3A, MORN2, THOC2, DOCK9, CHMP3, CDCA5, MELK, CTIF, SNAP91, MIEN1, SLC5A7, SEC24B, CCAR1, GRAMD1C, DCLRE1C, MTOR, SLC20A2, RUNX1T1, GCNT3, PLEKHG6, ZSWIM8, GGCX, INVS, CISH, F2RL1, TYSND1, LTN1, PEA15, SEMA5A, MAP7D1, ZIC3, ATXN7L3, KDELR1, RIC8B, CAMSAP1, HSPA4L, DSG3, ASF1A, DSP, SLC19A1, ADD1, HNRNPH1, ECE1, GCNT1, CAST, SAMD4A, CRIPTO, SERBP1, ZNF189, TBC1D1, NOL9, WDR41, XK, TNFSF9, POLD4, ELMOD3, MYL5, SSBP2, CIDEB, ANO5, ARRDC3, NAPB, TCERG1, HNRNPU, BMPR1B, THAP1, FABP3, TAPT1, GLO1, EIF1, HMGN4, IGF2BP2, NEO1, PLEKHM1, SSB, VPS37C, MIX23, TBC1D8, RCC1, CD63, GFRA2, LIMK2, PDE5A, TMEM63B, PGBD1, OTULIN, AACS, SLC25A4, SRSF7, SERPINB5, UTRN, MEIS2, RCBTB1, LMO7, WFDC1, TTC17, ABCC2, SPAG1, TUBA1C, PARP2, ABCA4, DRC8, COPG2, KIF21A, RB1, AP4B1, PLCD3, ATP5MC3, MTA3, FAN1, TSC2, RBFA, NUP35, ASAH1, ENDOD1, GIPC2, ZBED6, PARD6G, ZNF76, BPIFB6, NEDD4L, UNC50, CUL1, SLC13A5, IQGAP1, CPD, PAGE4, PDE10A, ARHGEF16, SERINC1, YWHAH, MARCHF8, EXOSC5, RNF185, ING2, ARGLU1, RNF103, PIK3CB, LAMC1, MYO5B, CDKN1A, RC3H1, GRM8, SPOP, EPS8L1, ATP13A3, PPM1G, TINAGL1, IFT172, ADAM19, LAMB1, VAC14, SCAPER, VPS13A, ZFYVE27, DNMT3B, STARD7, DDB1, ZFP62, ARID5B, ZMAT3, CCDC191, NBR1, TACSTD2, BLTP1, LRRC8B, SIGMAR1, SPRY2, NOP58, PSRC1, NOLC1, AHNAK, HEBP2, MARCKS, SGPL1, BTBD2, RUFY2, MAP4K4, STAG2, FAM151B, TYRO3, PSAP, ALDH1L2, RFK, FAM13B, KATNAL1, EXPH5, RRP8, ETNPPL, BEST2, LGALSL, ALDH3A2, AARS1, MATR3, FLOT2, VAT1, MTFR1L, BAD, CTNNAL1, ROBO1, XRCC2, DDX3X, RFFL, PHKA1, GLDC, PORCN, PIM1, SF3A3, MYOF, CIB2, PRKAA1, ARHGAP21, GOLGB1, OSTC, ANXA6, SC5D, PSAT1, NANP, CACYBP, GM2A, OR10AD1, GMIP, GABARAPL2, ORC4, ADAMTS8, TLN1, CDK5RAP2, KBTBD3, TP53INP1, SNX27, ALKBH3, QTRT2, ACP6, SYNE2, NEK1, DPP8, SRSF3, TBC1D14, FUNDC1, MACF1, TJP3, AS3MT, PTPN13, MGMT, NAGK, RRAGB, NDUFA1, GTF3C6, ACAT1, GDPD2, ADGRL2, LRRC8A, GORASP1, KRR1, PTK7, LPCAT3, SHF, HDAC5, SMARCA2, NDUFS2, SNX9, TUBB4A, WDR72, SMARCA1, CTSL, MECP2, HARBI1, CCDC112, MAN2B1, STK10, APEX2, FOXRED2, CARS1, HTATIP2, ARPP21, POLR2K, KDM5A, ANKRD54, ARHGAP32, RPL22L1, CTNS, NUCLEOLIN, G6PC3, TNFRSF21, MYO1E, ATXN2, SMC1A, MCOLN2, KLHL28, MYCBP, UBXN4, MRPL32, EPB41L4A, DYRK1B, KLHL15, HSP90AA1, RBM17, GLT8D1, TIMELESS, ADA, BCAM, KIRREL1, ZNF496, KCNE1, PSTPIP2, UBE2T, WBP2, DOCK5, GNL3, UBL4A, VPS18, PKM, AASS, TIAM1, PRAP1, PPA1, SPRY1, CCL22, PCDHAC2, GAA, RIPOR1, TUBA3C, IFT20, PTK2B, TFAP2A, MTFP1, TMEM70, HOXD1, UBR4, CATSPERG, RNF113A, ZBTB44, SNX10, COMMD4, RFX7, BTBD3, PTPN14, NPM1, HCCS, HIBADH, SLC49A3, PPP1R3C, FSIP2, LMNB1, INO80, ZFAND2A, FOXP4, ADAM8, ADGRG2, EEF2, DDHD2, MFAP2, ZDBF2, THRB, PHYKPL, TIMP3, ZFYVE26, ANKRD22, CSNK1G1, USP48, APAF1, FZD3, TMEM86A, PTPRJ, NOL6, AKAP12, TTC7B, ST3GAL5, DDX18, PLS1, GNAI1, LUC7L3, ZNF263, CAP1, SESTD1, CFAP45, ANKRD39, BCAN, PDE12, CD86, FOXN2, SDAD1, PIM2, DNM2, SMPDL3A, GRAMD2B, PLEKHM2, USP9Y, PLBD2, PACSIN2, MVK, NIT1, ZNF207, NIBAN2, RDH11, ZZEF1, NAAA, SAMHD1, RBM10, MKNK2, ANXA5, RSL24D1, DPCD, RANBP6, SH3RF2, KLHL5, CCDC71, ACAT2, CUX1, ARHGEF12, DNAJB5, PHF2, MICALL2, SUSD4, ISOC1, HNRNPAB, NADK2, SLC2A3, PDLIM5, HMGCS1, ADAR, UBR2, ZNF501, RSRC2, PIP4K2C, APLP2, CTPS1, TNFAIP1, TBC1D20, MACIR, LYAR, LDLRAP1, NBEAL1, TPP1, GAR1, CPT1A, NUCB2, GRB10, NIN, GAB1, FLNB, CALCOCO1, MST1R, FBLIM1, SYNCRIP, TCF12, PIH1D1, ZBTB1, FGF13, NUDT22, PXYLP1, PODXL, ACO1, DMD, GGA2, PRPF38B, FADS1, IQUB, BNC2, DNAJC21, FXYD4

Column: elife-23670-fig3-data1.xlsx-787_DEGs_C-IVF_vs_In_Vivo-Feature
Genes (676): SLC46A3, SPAG1, PDLIM5, TES, SNX9, CALCOCO1, GRM8, PARP2, ZAP70, MECP2, CUL1, KIRREL1, COMT, ZNF496, FBLIM1, EIF1AY, PKIA, POLD4, OXCT1, BLTP3A, TNFRSF1A, SNX27, PC, GOLGB1, KIT, SC5D, TIMELESS, PPM1G, ST3GAL5, EXPH5, PRDX5, ADAMTS8, LAMC1, KLHL28, ZC3HAV1, G6PC3, CRIPTO, ARID5B, GLIPR1, SELENOT, NEK1, BPIFB6, EZH2, GCNT3, CSNK1G1, ALDH3A2, ESCO1, SPOP, ATP5MC3, SH3RF2, AQP9, THAP1, LMNB1, PARD6G, ZNF263, ZMAT3, ANKRD54, CD58, FAT1, ZZEF1, UBXN4, SCARB2, MICALL2, SESTD1, NEURL2, KLF7, MACROH2A1, ADGRG2, PGBD1, CD63, FAM13B, NRAS, DPP4, ATP13A3, NAGK, RPS4X, LGALS7, CAPN1, TNNC1, NAXE, PLEKHM2, AP4B1, ZDBF2, IQGAP1, CALCOCO2, FGFR2, SLC35F5, TNFRSF21, GAR1, ANXA2, SF3A3, SSB, TTC17, PRKAA2, CPE, S100A16, PSPH, VPS13A, SLC2A2, FOXRED2, LAMB1, NPC2, RDH11, KLHL5, PDE12, ARHGAP21, MCM9, AHNAK, FSIP2, MGMT, BLM, FADS1, NOL6, ADA, CTPS1, BTG2, MYO5B, CYP51A1, PORCN, GABARAPL1, VAC14, MRPL32, PPP1R3C, ADAM8, IQUB, CDCA5, EEF2, BTBD3, ETNPPL, GK, CCNG1, DGKA, HTATIP2, B9D2, RCC1, TUBA3C, MAL2, NAPB, WARS1, MTFP1, HMGB1, DNMT1, PSTPIP2, CISH, RFK, TAPT1, KATNAL1, PCDH11X, CUX1, SLC5A7, CDS1, AS3MT, PCDHAC2, MVK, ANXA4, GGCX, PKM, SNX10, RNASEH1, BMPR1B, ZNF189, DHRS11, PACSIN2, PMEPA1, TNFRSF12A, ZNF501, ABAT, USP40, PTPN14, HTR1D, TNFSF9, PLPP5, HNRNPU, GPX3, ADAM19, FAM151B, ALDH1L2, FABP3, TMEM70, HSD17B7, DDX3X, OSTC, SNRPD3, SDAD1, APLP2, TMEM126A, MDM2, MYO1E, ISOC1, PSAT1, CDKN1A, ADGRL2, DHCR24, ZBTB44, DNAJA4, QTRT2, SQLE, TJP3, RFFL, ZFY, IGF2R, MT3, RFX7, PLET1, STC2, CARS1, SLC15A1, SCNN1A, VAT1, HEXA, RCBTB1, THOC2, MORN2, CBX8, GLUL, ZFP62, CD70, S100A11, DSG3, GAA, SLC20A2, ING2, SLC31A2, ZNF76, FBXO11, INVS, SCAPER, DMD, HSD11B2, RANBP1, ECE1, RSL24D1, CIB2, DDRGK1, FZD3, RIC8B, TUBA1A, USP9Y, RAI14, DNAJB1, NDUFS2, EBF3, PSAP, GRB10, SLC2A3, NAAA, ATXN2, SMPDL3A, GLT8D1, BTBD2, RBMX, ARHGAP32, CCL22, DIRAS3, RC3H1, STAG2, HSPA4L, APEX2, CCAR1, PSRC1, RBM10, ICAM1, MRTO4, ARRDC3, ABCG2, UBR2, ORC4, DOCK9, PAGE4, RRP8, BMP4, SLC25A15, EBP, ME1, TMEM63B, CNN2, CDK5RAP2, FOS, UBE2T, TPM1, COMMD4, NXF1, CAMK1, NBEAL1, WDR48, DYRK1B, GABBR1, NADK2, DNAJC21, DAPK1, CYB5R3, ARHGEF16, PLIN2, MYOF, PHKA1, LYAR, TLN1, COPG2, TCP1, NDUFA1, FAN1, HEXB, SPRY1, DEDD, ASAH1, HSPH1, CTIF, FXYD4, HMGB2, MCOLN2, SYNE2, XRCC2, ARHGEF12, PIH1D1, LAT2, RRAGB, GCNT1, SMC1A, ACAA2, HPCAL4, DPP8, PHF2, MELK, CXCL16, SERBP1, NUCB2, CYTH2, TP53INP1, INPPL1, ZSWIM8, ADAR, SAMHD1, CTNNAL1, HEBP2, WFDC1, DOCK5, ACAT1, HMGN3, GLO1, UTRN, ARGLU1, MKNK2, ABCC2, CPD, LMO7, STIM1, GRAMD2B, CHMP3, SEC24B, AIF1, HNRNPA2B1, ZBED6, CKS1B, NOLC1, CCDC112, RGS2, MMD, TRA2A, RABGGTB, RMND5B, SLC25A4, CCDC191, ARHGAP26, NUCLEOLIN, SHF, EPS8L1, BCAM, MATR3, USP48, NUP35, RPL22L1, CLDN4, NTRK3, SEC61A1, EPOR, MYL5, MAP7D1, NIN, ACSS2, CPT1A, LTN1, NOL9, ENDOD1, ACP6, GRAMD1C, OPTN, ASNS, DSP, NEFL, PCK2, BTK, KCNE1, MST1R, EPB41L4A, PIK3CB, PEF1, NOP58, MYCBP, TIMP3, SSBP2, DDT, BAD, RUFY2, TSC2, ARPP21, SELENOS, ATXN7L3, VPS18, FDPS, TUBB4A, RBM25, SPRY2, EIF1, YBX3, CAST, BEST2, MAPKAPK3, GBA1, SYNCRIP, UBL4A, MACF1, LGALSL, SRSF1, HNRNPH1, NEDD4L, CCN2, PDE8B, SUSD4, PDE10A, DDX18, SAMD4A, PCBD1, MUC20, MARCKS, AASS, GTF3C6, FOXP4, UBR4, GSTP1, SCD, MMGT1, RBFA, KBTBD3, UBE2I, CD86, ANXA6, SRSF3, DPCD, CACYBP, POLR2K, PIP4K2C, ZNF207, ABHD4, CAP1, CATSPERG, ARG1, GDPD2, PDE5A, VGLL3, WBP2, ATP6V1G1, TIAM1, GAB1, TFAP2A, MTOR, TBC1D14, ZFYVE27, LDLRAP1, RNF185, GLDC, DNAJA1, FASN, PCCB, FAS, HARBI1, PIM1, PLBD2, SHPK, BCAN, GIPC2, SLC13A5, TACSTD2, ELMOD3, DCLRE1C, RB1, SLC19A1, LGALS3, TSPAN1, MEIS2, SIGMAR1, GHITM, ABCB5, MTA3, COASY, MIX23, ARHGAP11A, IGF2BP2, GNAS, NIBAN2, HOXD1, TUBA1C, GFRA2, FLOT2, TBC1D1, HMGCS1, LPCAT3, TYRO3, ANKRD22, TCF12, IRF6, CFAP45, GNAI1, RIPOR1, MAP4K4, TCN2, MAN1C1, TMEM86A, SERPINB5, KLHL15, ABHD6, MOSPD1, AACS, PTPN13, MAT2A, BAK1, THRB, NPM1, AARS1, SOCS2, ALKBH3, ACLY, SERPINB6, CXCR4, DDB1, HMGN4, SMARCA2, RIT1, WDR72, LRRC8B, ABHD5, PODXL, OR10AD1, TTC7B, FLVCR2, FCER1G, PRKAA1, ADD1, LGALS2, XK, CTSB, NBR1, NANP, CIDEB, HSP90AA1, ACTA1, FGF13, PPA1, APAF1, TRIB3, MAN2B1, FOXN2, PLS1, RBM17, RPL31, RNF113A, RSRC2, LPAR3, AKAP12, FAM234B, LUC7L3, PRAP1, ANO5, ANXA5, SERINC1, PHGDH, PXYLP1, STK10, ZFX, SLC33A1, FUNDC1, BNC2, TPP1, PLEKHM1, DNM2, GALNT2, NUDT22, RENBP, MYL9, UNC50, PNN, KRTCAP3, HMGCR, OTULIN, ZBTB1, IFIH1, SEMA5A, PRPF38B, PTPRJ, SH3BGR, RANBP6, LIMK2, F2RL1, HCCS, MSN, GM2A, GABARAPL2, TCERG1, HAVCR1, PLEKHG6, DRC8, ANXA1, CAMSAP1, PLCD3, PLBD1, UTY, SNAP91, RBP2, ABCA4, BLTP1, RNF103, NEO1, ACO1, MSL3, RUNX1T1, HIBADH, SPINT1, HDAC5, SMARCA1, ZIC3, CCDC71, GGA2, SGTB, STARD7, KDELR1, INO80, TYSND1, PIM2, TMEM43, YWHAH, ZFYVE26, PHYKPL, GALM, SLC7A4, DNAJB5, CRYZ, S100A10, PTK7, PIAS1, PEA15, LRRC8A, SNRPF, AAK1, FXYD3, MFAP2, NELFCD, SLC25A6, TXNIP, MIEN1, TOMM34, ATP6V1C1, KIF21A, VTN, SRSF7, SGPL1, DNMT3B, MARCHF8, MACIR, ROBO1, CCNB1, GMIP, PTK2B, ZFAND2A, MDK, CASQ2, VPS37C, GNL3
